Paper: PMC10906926
Gene lists read by software from the paper's tables and supplementary files (Rummagene). Names were converted to human gene symbols, whatever the organism studied; row order is not kept.

Column: sciadv.adg2636_sm.pdf-0-BMI
Genes (6): DLG1 DLG2 DLG4 GRIP1 GRIP2 PICK1
